Gene lists read by software from the paper's tables and supplementary files (Rummagene). Names were converted to human gene symbols, whatever the organism studied; row order is not kept.

Genes (2219): CFAP210, UNC93A, GOPC, SCN10A, SUPT20HL1, SRM, MAPK6, LATS1, H1-10, SOS2, RPS6KB1, CRYBG1, VHL, KRT12, ANKRD11, GTSF1L, EIF5B, KRT10, ANKLE1, ZP2, EED, NBPF11, ILDR1, IMPA1, OR6M1, AP3B1, PRAMEF19, DEPDC5, ERBB4, NLRP11, QSOX1, STYXL2, CHRNA4, ILDR2, AVPR2, OR2C3, PATL2, ZNF316, NPLOC4, HECTD3, HRG, PMS2, IVD, CNOT2, MAN2C1, PSMD6, MYBBP1A, BRIP1, ZNF205, KRTAP6-2, MTCL2, MAMDC4, PALB2, UPB1, SOWAHB, OR1I1, IGF2, DNASE1, SLC2A13, KANK1, PHGDH, ESR1, NPHP3, AFDN, BTC, CLEC18B, ZFYVE26, TMEM62, MYO9A, LCAT, SQSTM1, TP63, PCYOX1L, CPAP, MLLT3, ARHGAP8, VILL, IMMT, C2CD4D, HAPLN3, PCDHA9, OGFOD3, RNF43, FIBCD1, LMNB2, TSC2, JAK1, TLL2, PHKG1, C1QTNF12, MAPK1, DSG3, PDLIM5, DLL4, IFNW1, KLHL6, MSH6, USP25, TSHZ1, PARP4, TOP1, CRIM1, USF3, PPP1R35, MUC17, SFSWAP, ADSL, COL4A1, ERCC1, PDIA2, ANO8, CLN8, NEGR1, CHD6, SLC22A17, QKI, MYH15, FOXO1, EBLN1, HESX1, UBR3, NEDD9, TP53I11, NCOR1, PALM2AKAP2, ATG13, ARAF, NME9, KREMEN2, RTKN, EFCAB12, NHERF2, GSTK1, CAMK4, KLHDC10, VSTM2L, FLACC1, PPP2R1B, ABLIM2, LIN7C, IDH2, TET2, IRF4, DBP, CLN3, KRT4, ELMOD1, ACAN, DNAH10, OR7C2, NTRK2, ZNF507, P3R3URF, PPARGC1A, SLC6A11, TBP, KDM5C, SPDYE2, EEF2K, TRIM68, ZC3H18, KIF17, OPRK1, RSPH6A, MYL1, SLIT1, C2CD5, FDX2, TNS4, ZNF454, CHD2, NUTM2G, AKAP13, ALOX5AP, IKBKE, GINM1, GLI3, SLC25A10, TBX5, CARD10, SETBP1, MAN2A2, PLEKHG2, ZNF713, MYH8, KLHL18, SETD1B, DBH, PFN2, SLC22A12, MYO7B, WDR47, LRIT2, APPBP2, RBMS2, HNF1A, TRPV6, TSHR, ZNF217, PNLIPRP3, ERBB3, ABCC12, MYH7, SLC35B4, CHD5, PHLDB3, LAMP1, MEP1A, PARP10, PMM2, SIRPB2, EXOSC4, LMOD3, SLC6A6, DNAJC4, IDH3B, OR5AC2, KRTAP16-1, ZNF394, DOC2A, HEPACAM2, RIPOR3, TGFBR2, MSH2, ZFPM1, NPIPB2, GARRE1, BDH1, PHKA1, SLC35G5, MSH3, XIAP, CCT2, KLHL8, INPP4A, KIF9, IL38, ATP5MF-PTCD1, LRP1B, BTBD9, TDRD12, LRRC58, ZNF490, NRG1, PHF2, MVP, PROCA1, RECQL4, ZNF142, PTPRF, SCAPER, MYO1C, MUC16, PLAAT4, ATF7IP, CRB2, SH2D1A, DOCK1, GSTP1, PDGFRA, NUP214, DACT1, MET, NOTCH2NLA, KIAA0753, TEAD3, ZDHHC16, DDX18, USH2A, ACVR1, MUC2, BRAT1, TFRC, SLC6A20, MUC12, DYTN, ALPK3, ARHGEF37, PCSK4, TRAF7, MYCL, CUL3, TMPRSS11B, BBS1, AXIN2, VWA3A, HLCS, BTBD17, ZNF804B, MCTP2, ABCC9, ZIC5, FSIP2, RANBP3L, CUX1, ELP4, CARD19, TNRC18, STX11, PEG3, AGPS, LARGE2, VEGFA, SLC25A51, KLHL12, ROBO3, KAT6A, SOX5, CDH6, ATM, ETS1, CDC25B, CC2D2A, PRRC2C, PCDH1, ABCC8, NUP133, CCDC70, MAGI3, TENM2, SH3RF1, ACSBG2, OPN5, ITPR2, CSF1R, SLC35B3, ROS1, FLT4, STAMBPL1, APOC2, ITIH2, RAD21, THAP12, MYCN, ARHGEF12, FOXJ1, UBR1, TRPM8, BEAN1, CEACAM3, DCP1B, SGSM1, FA2H, RNF40, SLC38A8, ZNF207, FAF2, MECOM, RPL14, SPTBN2, CCDC157, MTARC1, MYO5B, COL6A5, SDK1, UFM1, RBM20, CASP2, ICAM3, FOXP1, ITGA10, FGF3, DIDO1, PIK3C2B, PLA2R1, CNTN4, ZNF778, CDK18, WNT6, OR8B8, ATRN, PKD1, LBH, DNAH11, HYDIN, PROM1, GATD3, TUBGCP3, YJEFN3, HRNR, DMXL1, OR4K17, LTB4R, MRPS2, SRFBP1, SARM1, DNAJB1, RP1L1, TEX2, RABGEF1, LRRC39, ZNF248, GRM7, FANCL, PTPRS, TEX47, SLC39A8, ADGRA2, KRT86, B4GALT2, CNTRL, FTSJ3, DUXB, PDZD4, RUNX1, AP3D1, SHANK1, RFLNA, PRG4, RAD17, SP110, CYP8B1, MYT1L, ENPEP, AHDC1, ANKMY1, COL6A3, GRID2IP, DOCK6, PCSK2, IL17RC, OR51I1, SYNJ2, IL7R, CPT1A, MAP3K13, H3-3A, GRK2, MACF1, HEXA, TMEM115, RIC8B, VPS13B, ZNF414, PMS1, SMC3, ZBTB41, RREB1, OBSCN, DICER1, PES1, FAT3, PCDHB4, GPRC6A, GDF7, DNAH1, ARMH3, BPIFB3, NCAPD2, ELANE, CDH22, OR5AN1, FARSB, CDC73, CPN1, TPH1, MGAT4D, GPR142, ETV6, ZHX3, TGM2, EPAS1, CDH1, CASP8AP2, CAMK1D, NLRP6, EPG5, ZYG11A, SGSH, LRTOMT, ANKRD27, TCTN3, TPM4, NOSTRIN, TSHZ2, RIN2, ADRA1D, NPIPB4, BECN2, YES1, BCL6B, NUBP2, THOC1, ZFTA, NLRP5, FGFR2, OSGEPL1, RANBP2, PCLO, PGGHG, IVNS1ABP, ZBTB3, WWTR1, PNRC1, MZF1, ZNF236, ZNF879, KLF4, SIMC1, AK5, DNMT3A, CARD11, RHOXF2, CCDC183, VASN, RFX4, TAAR6, BCL6, PTPRC, ERRFI1, RB1, IL27RA, TGFBR1, RESF1, MID2, CUEDC2, TGDS, CHFR, KIF3B, PTK7, NOS3, CCND3, KRCC1, ADAMTS18, RHNO1, LRRD1, PRKN, MTA3, MAP3K4, YLPM1, GP2, S1PR5, SLX4, OR13C2, KIAA0319L, CTSB, GAP43, HDAC11, BIRC6, NABP2, CRYBG3, SDK2, PRDM1, MST1R, SULT1C2, RPS6KA1, CELA1, LZTR1, CALCR, ADAMTS16, NPM3, VCX, MAF, CUZD1, NFU1, LAMB4, ABL2, OR2B2, PCDH7, AKR1A1, EML3, NOP9, PLCZ1, PRKD1, CD209, TDRD15, FBXO11, CNTROB, CTCF, PTPRQ, THOC2, ERAP2, GRIN2A, UBE2N, ITPRID1, FRK, KDM5D, CBL, ARID1A, FGF14, CATSPER1, ME3, FAM186A, CDK5RAP2, SYCP2, LANCL2, ESYT2, PTGES3, ABCA9, ADAMTSL1, PKD1L1, KCNN2, ABL1, IPO5, BRCA1, AKT1S1, PLIN4, LRP1, ZNF836, DYNC2H1, KIF20A, JAK3, SETD9, GSX1, ERG, MYBPC1, EPHA3, VIPR2, SKIC3, USP53, THRB, TXNIP, DHX34, SLC34A1, CASS4, OTOA, HSPG2, PLTP, SOX17, FLG, SPEM1, VPS13A, AP5Z1, PC, SLC22A5, DAB2IP, TMEM82, ZNF837, NSD1, RNF148, GBP5, PAX5, TMEM131, HAS3, SRC, TIGD6, RBM19, ZSCAN5B, RPGRIP1, GOLGA6C, AOX1, ENO2, RABGGTA, KIN, NABP1, CCDC88B, PIK3CB, UBIAD1, KIAA1614, SOX9, DCHS1, COLQ, PDE1C, SPDL1, IFT20, DNAJC22, SF3B1, ENPP5, TNFAIP3, ELAPOR1, CYP2J2, TOR2A, HIKESHI, FCRLA, SCLY, PREP, NRXN2, PBRM1, DENND2B, HAS1, DOCK5, SEMA4C, FBXW7, WIPI1, FREM2, KIAA0040, NPIPA1, RPUSD4, CEP128, LCTL, ZSWIM5, ZGPAT, ZBTB2, TMEM181, CDKN2B, ARHGEF10L, DNMT1, APOL6, EOLA1, FYB2, AGAP5, B4GALT3, SLC12A4, SH2D3A, PSKH1, CNDP1, DSCAM, ABTB3, SLCO1B3, EIF6, AMPD2, DLEC1, DENND3, NPM1, KIF2B, SH2B3, LMTK3, BIRC3, DPP6, CCDC197, PPP6R3, KMT2C, LAYN, ASAH1, STARD9, ABCB1, STAG1, DSTYK, OTOP3, NKX1-1, UCHL1, MAPKAP1, OTOP2, AR, ZNF668, CEP89, RARG, GLA, TBCEL-TECTA, SHARPIN, OAS3, OR10R2, TCP11L2, XIRP2, EIF2AK2, CABLES2, MCL1, KDM5B, DST, SMYD3, FYN, FAM20C, MCM2, UNC45B, FBXO25, TOM1L1, HIC1, SYDE1, RAF1, TMEM127, INSL4, FLCN, COL3A1, ZSWIM9, TTLL12, PRR14L, CHD4, KLC3, PLK2, TET3, KLHL2, STAT5A, ZKSCAN4, FAM90A1, MGAM2, CDC42BPG, CCN6, USP29, ABTB2, CHEK1, PTGIR, MYO18B, TPTE2, TRAK2, CMYA5, MFN2, IGF1, DHODH, SAFB2, RAD51C, KCTD18, NT5C2, PRKCI, ANKRD18A, PRAC2, RHBDF1, BCR, ACCSL, IFT38, PPP2R2A, ODAD3, ASXL1, CYP39A1, TM6SF1, FOXO3, TOP2B, TMEM184A, NRCAM, AOPEP, ACTR3C, PAK1, RNF212, VWDE, ASCC3, EEF1D, PWWP3A, FBXO16, FBN3, VCX3B, DNAH5, FAM184A, NUDT16, GRIA3, F12, ANO2, DDX60L, LRRIQ3, PDE6C, COL4A2, LRRC10B, TTN, ASAH2, FLRT3, CSF3R, EMILIN3, TPBGL, ARMCX1, WDFY4, CENPT, H3C2, SMAD3, CIMAP1C, HERC1, ZG16, B3GNT9, SRCAP, CIB3, SGCE, DLL3, FGFR3, IKZF1, ADGRG1, SLC60A2, OBSL1, CILK1, BCOR, LRP6, ANKRD26, OSBP2, EPHA7, ITIH1, SIGLEC1, DCHS2, BMS1, NECAB3, PIK3C2G, PHRF1, KMT2D, SLC38A2, AFF3, SLC27A1, PRDM2, UGT1A10, ZC3H14, AKT2, MPL, CMTM6, GID4, ZNF616, RAPH1, OR10X1, KNDC1, TM9SF1, HSPBAP1, CABYR, ACO2, EEA1, CASP8, CDH15, LRRIQ1, INTS10, FCER2, WRN, SCCPDH, POTEI, TCIRG1, ATP1B3, LAMA1, PER2, SCUBE1, PTPN11, SF3A1, MSLN, PI4K2A, MAP3K10, PLCB4, UBR4, UGT2B10, VCAN, AKT1, CALCOCO1, TOPAZ1, MCPH1, GP6, KLHL40, IFT74, BCL9, FGF5, WDR87, DOK4, ELMO1, CPA1, ATN1, RAD54L, PCDH15, GRXCR2, NTRK3, IKZF3, PRKAG2, TADA2B, ERCC4, TRPC4AP, MORN5, ZRSR2, PCDH19, PNPO, LYPLAL1, CCDC62, CDKN1B, GFOD2, BRCA2, GRM2, ATP6V0B, PRB4, IFNA4, KDM5A, PHF20L1, MALRD1, LIMD1, CBFB, WDCP, WT1, DNAH14, CRY2, MST1, EWSR1, PNPLA8, GAPT, CEP295, GRM3, HSD17B1, CAND2, MED4, TAS1R2, DNAH6, USP43, DSE, PUS7, BTK, NRG2, LRIF1, DOCK8, MRPL12, HNRNPK, ASTL, PSG1, MYO18A, CEP95, DSP, WASL, KRAS, KPTN, ITPR1, GNA11, SLC38A10, MBOAT7, DAGLA, ATIC, HUS1B, HEXIM2, PCDHGB3, IVL, NMUR2, STARD8, FGF2, B3GNT8, MED1, ERV3-1, GGA1, MAPK15, U2SURP, IL17RD, ADGRB2, RBM10, FPGS, MYO19, STEAP4, SLITRK6, MTG2, CLU, NSL1, ADGRE2, IGSF6, HNMT, MYOT, CCAR2, POLR3E, ZWINT, BAP1, HPD, RGS3, RAD50, FANCA, PRSS8, SCYL1, MCHR1, MED12, PDE4DIP, CCDC138, AREL1, SPTA1, NPC1L1, EBF2, CDKN2A, HNRNPCL1, SCNN1B, HS3ST5, PI4KB, SETX, MEGF8, VPS13C, DLGAP5, ABTB1, RXFP1, PAQR9, TPR, JMJD4, ARID2, PSMB11, ZNF175, ERCC3, CREBBP, AGK, ADAMTSL5, TMEM41A, TCAF1, ELSPBP1, SMC1A, PAXIP1, DDX50, E2F4, SLFN11, GRAMD1A, APBB1, MIB1, CTNNAL1, G6PC1, ANKRD36C, EHBP1L1, CLEC16A, DNHD1, APC, EPS8L3, RAB22A, SLAIN2, MROH7, FLT1, ATP10B, RHBDF2, SDC3, NFIA, BRI3BP, CYP26B1, MTR, INS-IGF2, SPEGNB, SLC29A1, ZNF395, PROC, CD163L1, VEZT, ALDH1A3, AMN, PCDHB15, TPK1, CHST15, AGAP2, TMEM179, HPS5, CACNA1H, ASTN1, RNF213, MTMR9, BORCS8-MEF2B, IRS1, FLT3, DDOST, KDM7A, CNBD2, BTN2A1, SHPRH, SMO, MAFA, KIAA2013, ZNF517, ROR2, PRDM9, ACBD3, COL5A3, ADAM33, SLC20A1, ARSH, COBL, MACIR, AMER1, LNP1, MON2, FBF1, CEMIP2, FANCG, ARHGAP45, LARP4B, ACTC1, RFTN1, ACVR2B, OSBPL5, ZNF226, TJP3, NAA35, IPO11, TGM1, RPTOR, MTOR, CTSZ, FAT2, AMPD3, IMPG2, P3H1, DNAJB13, PCDHB2, GJA1, RGPD4, ZNF891, COX7A2, TULP1, IL27, CLEC1A, EYA4, NKD2, HSD17B3, FAM227B, ARSD, KDR, NBN, RHOD, SEC14L3, GIGYF1, PWWP2A, FGF6, KCNH7, GOLGA8F, TAMM41, ZDBF2, BCL2L1, TET1, RAI1, MLXIP, DDX41, WDFY2, DISP1, CACNB1, EEF2KMT, YOD1, NSUN3, METAP1D, OR4S2, ATOSA, FHIP1A, ACAD9, IRAG1, IL36R, NT5DC3, NRAS, TUBA3D, PPAN, DDR2, ACTR3B, SUFU, GPRIN1, ADAM2, BFSP1, PADI2, TTLL10, MUTYH, SLFN5, HELZ2, TIE1, EPHB1, IFNGR1, FANCE, OBP2B, SLC35D4, CCM2L, NPIPB15, RYR2, EIF2S3B, PPM1D, POFUT1, ZNF600, BRAF, FAT1, GPIHBP1, MKI67, IRX5, B2M, KIF5B, HGF, HEXB, TOX2, KLRG2, PTPRB, TASL, HYAL3, TLCD4, NCAN, TMPRSS11F, ESCO1, TMEM54, ADAMTS17, OR8B4, SKA3, OR2Z1, NACC2, LZTS3, FOXK2, SERPINB3, GPR15, CCNE1, SYMPK, MBD5, WIZ, ZNF292, AGMO, PXYLP1, PDE8A, MRGPRE, SLC16A4, SERPINA1, HACD3, PLCG2, CHD9, GOLIM4, DGCR6L, SLC4A3, SRGAP3, EMSY, KRT9, H3-5, VIRMA, SP9, PTEN, EPN3, SACK1F, ABHD8, ATXN10, OTUD6B, FAM111B, STRC, JAKMIP3, KCNS2, TAF1, ALDH3A1, ESAM, PITPNM1, NKX3-1, SETD4, SETDB2, PLPBP, MAGI1, RBMXL2, UGGT1, CPSF4, ALG6, SRMS, ABCC2, ZNF208, HCLS1, RICTOR, MYOM3, MLH1, DDX4, LRRC14B, APBA1, ERBB2, LAMA5, VMA12, RET, CPNE5, ISL1, AATF, MCM3AP, HBP1, ZFHX3, PTCD2, CEP164, RNF185, SUZ12, BACH2, HSD17B12, RHOXF1, LINS1, SDHA, ZNF544, OGFR, ARHGAP42, PPARG, KIAA1586, CTAGE9, PDGFRB, KRT6C, BCAS1, CDKN1A, HNF4G, WDR48, ENDOV, GPR152, EHBP1, SEMA4B, SHROOM4, INHA, KRTAP9-4, AXL, POLN, NMRK2, OR11L1, FNDC3A, SF3A3, MTUS1, FSCB, CTU1, COL14A1, CMKLR1, KIAA1958, MC2R, ILKAP, PPP2R1A, MMS22L, BSN, GRIK4, REL, TLNRD1, TNFRSF14, CDCA7L, SPEN, NAPRT, APP, ZBP1, SLC43A1, DLG2, FPGT-TNNI3K, CBFA2T3, KLHL21, PIKFYVE, MAGI2, BCS1L, TOE1, SPATS2L, PKHD1, CC2D2B, WDTC1, SLC25A30, PDCD1, ZBTB17, CAD, CALR, RUVBL1, GRID2, SUCO, TNR, CDH11, ALPK2, TEP1, LAMA3, RPS6KA4, SLC9A4, DEDD, GAREM1, SSR3, RASSF5, LRFN5, EFCAB13, MELK, FMO3, ACE, HSD3B1, NBPF10, IDNK, TBX3, SACK1A, PDZRN4, MAGEC1, DEFB132, SPG11, PDCD1LG2, FIZ1, E2F2, ARFGEF3, HELZ, DARS2, ATP6V0A2, TACC2, APBB2, MAP3K7CL, USP48, ARID1B, DIAPH2, CCDC106, CIC, EIF2B1, GLI1, ZDHHC11, BARD1, ALMS1, VEGFB, PXK, SLCO2A1, ADAM15, CD93, SPRED1, SLC22A16, DVL1, DNAH9, COASY, AP5S1, GLYATL1, TUBGCP4, ZSWIM4, UTP4, A2ML1, CHPF2, MEPE, DNMT3B, ZNF682, RSKR, MYB, KLRC4-KLRK1, FANCI, CLIC5, POFUT3, ZNF582, ACOT11, CCDC80, TRAF2, PLXNB1, GPR161, HOXB1, MYO15A, CCDC102A, MTTP, EFCAB8, MALT1, H3-4, FUT4, CTNNA1, NF1, AKAP12, DLGAP1, SHQ1, TCF3, CCND1, CCDC13, GEN1, FANCC, NDUFA9, CD7, PDC, GDPD4, NBEAL1, ZNF688, ARHGAP28, EXOSC5, CHRM4, TRRAP, NOTCH1, PCDHGA5, KMT2E, RECQL, PIGG, MEX3A, EGFR, ALAS1, ATR, DEAF1, DMD, ERICH2, PGR, EML5, INSR, GFPT1, ETV1, CACNB2, BAGE3, OR13A1, HOXB7, TTC7A, CDK12, PA2G4, SUN2, PIK3CA, C8B, OR5B17, TTLL11, FBXL3, PLXNB3, ZNF619, LARP1B, PRR12, PAX6, RAI14, SMARCA4, STIL, MAPK13, FKBP9, PROSER2, SSTR3, FBXO43, RUNDC3B, PTCH1, PCDHGA4, CPA5, SCMH1, SKAP1, PER3, ATRX, CCDC40, BPTF, EVI5, NLRP12, MAN1A2, CLSTN1, WAPL, FBXW10B, PLIN2, URB2, MYADM, ZBTB7A, VRTN, STRN4, NUAK2, SLC35G6, EBF4, TAS1R3, CFTR, FAM187A, ANKRD55, NOXO1, ZSCAN10, MYMX, ABCA4, SRRM4, TTC12, CRY1, AHSA1, SLC35F5, PDF, PHF6, TP53, COL21A1, SNX7, KRTAP10-6, TMEM183A, UNC13C, KEL, COP1, XRCC2, TMEM25, XKR7, ABRA, TRIP13, LTC4S, DZIP3, PPP4R3C, OR7D4, MUC5B, DDX24, REC114, SENP1, MAPDA, POLE, EEFSEC, OAS1, ITCH, KLKB1, GATA4, CHMP1A, USP16, IGF1R, TM9SF2, F13A1, ENKD1, ODAM, MBD2, MUC4, CDK8, H2BC14, TNK2, SRA1, GAS2L1, PREX2, SVIL, MAP3K1, LILRA1, RBM43, C1QTNF9B, ZNF785, ZMYM6, ACSL6, BLK, TRPM7, SLC45A1, HHATL, PIK3R4, NCOA3, INPP4B, ELL, NF2, HENMT1, ZNF227, XKRX, NFASC, PARD3B, SGCB, FBXO32, URB1, DISP3, SIM2, PRR16, IGSF9B, PCDHB12, DRP2, STAT3, TRUB1, DHRS9, RTN4RL1, KDM2A, DHX38, RADIL, NOTCH2, SLC22A14, CFAP46, FER1L6, FGFR4, SLC67A1, B4GAT1, ZNF638, LDHC, NUP50, NUDT5, YAP1, LDB3, UHMK1, ANGPTL4, SYNE2, TRIP11, TLR9, CD74, ISY1, BRICD5, PIK3C3, GSTM5, NCK1, ADCY9, PIK3R2, UPF1, TBC1D17, ITPRIPL2, SMARCD1, FCGR2A, NUP153, PNLDC1, ANGPTL8, CFAP251, ACP7, LRRC37A3, NBPF14, PIEZO2, TRANK1, CCDC124, IGFN1, TGM5, NAGS, PIM1, LAMC3, TGM4, HPS4, TMX4, SCO2, KRT33B, POLG, RFX2, POLQ, NFE2L2, GPR35, MFSD2A, SNTB1, TNFAIP2, TTC32, ORC4, FLNB, BHLHE41, SERPINB5, APEH, TECPR1, SCN5A, ELP2, TUT7, RGPD3, ZNF468, FOXD4L1, KRTAP10-7, SNCAIP, PIK3R1, DSC1, MCM4, NAB1, ICOSLG, PDZRN3, DEUP1, AXIN1, ATAD3B, NHERF1, FOXA1, DNAJC13, IRS2, ZNF592, FLNC, CD248, MAN1B1, IMMP2L, TESMIN, VASH2, SLC51A, ZNF670, CCDC66, FMNL2, ETV5, KIR2DL3, IST1, STAB1, LATS2, MMP25, CTU2, MFNG, DSEL, FER1L5, QRICH2, ZNF880, POC1A, FRMD4B, SH3GL3, NOP2, CCDC87, FRY, PTPRT, BRAP, ADGRV1, LRPPRC, FAP, BTN1A1, GTSE1, TTBK2, SIGLECL1, ERCC6L2, COL6A1, NECAB2, PDK2, REXO5, VTCN1, TUFT1, PIK3CG, FAM47A, KCNJ12, LIX1, SMARCB1, DOCK2, RFX5, NAGLU, CCT6B, APOL2, SULF1, SLK, RNF135, NCF1, ZSWIM8, OSBPL9, MAP3K6, COMMD10, FRG1, RHOBTB2, DNAH7, UNK, NCOR2, VRK2, TCF7L2, DOT1L, P2RY14, INHBA, CACNA1C, SOAT2, ITGAX, MALSU1, VSTM2B, ARHGAP31, NXPE1, PLIN5, SERPINA10, MIS18BP1, PPP1R15A, SNRNP200, PTCHD4, AMBN, RAET1G, DNAJA4, CD274, CDC27, MIEF1, CASP5, CCDC9, ERICH1, GFI1, KCNAB3, SLC47A2, ABCA13, CDCA2, ALOX12B, SYK, FTCD, MUC20, MAGEC3, GRID1, ABCA5, WDR97, KIF26A, SCARB1, PTPDC1, OTOF, JAK2, SURF6, HIF1AN, SIK2, STK32C, EPB41L5, SEMA5A, UFSP2, PPIL4, REV3L, HSD3B7, USP17L10, SOX4, KYNU, SETD2, MAP1S, OR52J3, ENG, DAOA, AURKB, KIAA0232, IFT122, MMP10, GOLGA8Q, ZSCAN4, NUDCD1, EPB41L4A, SCT, PCDHGB2, HSP90AA1, FAM162B, LIPT2, FAT4, ZFAND2A, PDX1, BLM, NCAPD3, ASXL2, SCNN1D, ADD2, PELI2, ABRAXAS1, KDM6A, DCBLD2, CLEC3A, MBTPS1, ABCA12, PRUNE2, OCSTAMP, MINDY2, MAP3K11, JMJD1C, MYD88, HTRA2, ZMYM1, MGAT4B, DDIT3, GPR39, LRP2, PDILT, GNAS, MAGEL2, REST, FLI1, SASH1, EOMES, ARAP2, DMXL2, PHC2, PPP1R26, TPPP2, ZNF853, BAG4, MYCBP2, DIS3L2, PARP1, PTPRH, MARCHF1, PDE3B, DIPK1B, B3GNT5, FSCN2, NQO1, NR1I2, POLD1, PTBP3, LMAN1L, GNRH1, TMED5, ADAMTS13, GMEB1, RARA, PDZD7, GPR135, LIPC, PTGES3L, NT5DC2, SDS, HMGCR, FANCF, ADAMTS1, CACNA1F, DUOXA2, TACO1, DET1, PLEC, OR6N2, SNCG, PLPPR3, MARCHF9, SPOCK1, KBTBD13, TFE3, NXF3, NFKB1, VPS41, RGS6, NUTM1, SLC28A3, BOD1L1, MPP2, TSPAN13, RAD51B, FBXW11, PAG1, RUNX1T1, NKX2-1, GEMIN2, ITGA2B, GPX7, ZSCAN32, SLC49A3, HCN3, SLC9A2, GALNT2, NCBP3, TENT5C, IDH1, TRPT1, COMMD5, CYTH4, RABGAP1L, PAK5, ATP2C1, GOLGA8K, PPP1R12C, ALDOA, SLC12A1, EDEM1, KEAP1, IL31RA, TBL3, STK11, MED13, PKHD1L1, SPHKAP, CCDC134, ZFC3H1, ZRANB3, STIMATE, PLA2G6, TMEM210, DLC1, SZT2, DHX32, CCDC7, EPS8L1, ARSA, MAD1L1, PTPRD, CSH1, RAET1E, FAM86B1, RAG2, ITPRID2, METTL25, TBC1D10B, SCN4A, ALK, GOLGB1, SDR39U1, P2RX2, PLCD1, CPN2, UTRN, ADRM1, MTCP1, NKX3-2, OTOG, ANO7, ATG2A, ACLY, RHBDD2, PIP, KLHDC8B, MGAM, EML2, IRF2, KDM6B, CP, RAB35, NCKIPSD, UROS, CWF19L2, PRB1, FANCD2, ENTPD2, PRLH, WDR26, PI4KA, CRYL1, ACO1, NOTCH3, OVCH1, PAX8, NPIPA5, RYR1, PABPC4L, ACOX2, CENPO, ATP2B3, NISCH, UBL7, NBPF3, LURAP1L, IGF2R, CCDC141, SPATA31A6, OR1K1, KRTAP17-1, LRRFIP2, TAF1C, FOXD2, MFSD8, ZNFX1, DAAM2, KRTAP10-1, CFAP74, PNPLA3, PLCH2, BSPH1, P4HTM, PFKM, GIGYF2, CIB2, GFM1, NAV3, EP300, AKAP3, FAM81B, AMOT, NACA, ERCC2, TUBB8B, HAUS2, MGA, UGGT2, MYOD1, NOCT, KRTAP9-8, KALRN, FUBP1, PBX1, RMDN2, TMEFF2, IQCE, ITSN1, TCN1, ZNF213, MRE11, TXLNB, SEZ6L2, RFC5, CNOT12, PAX7, KIT, ASB18, CFAP54, GATA2, EXD2, WDR17, SBF1, PHF19, SLC2A12, TM2D3, CCDC57, ARHGEF4, ESYT1, WFDC10A, CFAP99, STAT5B, TRIM35, ZBTB4, FBLN2, DAPK2, C1QTNF2, PRDM10, CILP2, STAG2, TEKT4, NEK5, DSCAML1, COL9A3, PIK3CD, ELAPOR2, ASAP3, PITPNM2, RETSAT, SH3PXD2A, RPS6KB2, MTG1, AGMAT, NTRK1, BCL2L11, DCAF6, EPHA4, PCNT, CENPF, CTNNB1, CRYBG2, PCDH20, MCF2L, LRTM3, SLIT2, POLB, SUN1, ITIH5, TNS1, GBP6, TBC1D9B, LRRC66, DNAAF5, ENO4, SERAC1, TMEM255B, NAB2, RFPL4AL1, HCAR3, KMT2A, MAP2K2, EDRF1, MYLK4, KMT2B, CDH23, ZPR1, CEP170B, VSIG8, CD36, GOLGA8J, HSF2, CROCC2, DNAH2, PCF11, B4GALNT2, COL22A1, AFG2A, CD24, LCE1F, SORCS2, ERGIC3, DPEP2, FUT6, BCORL1, PTPN5, RBAK-RBAKDN, FGFR1, N4BP2, ETV4, CCNG1, ID3, CSNK2A3, GCC2, FAS
Column: 41698_2024_674_MOESM2_ESM.xlsx-Supplementary_Data_3-Unnamed_3

Paper: PMC11324882
